Paper: PMC5414071
Source: Rummagene, which extracts columns of genes from supplementary tables. Genes are given as human symbols even where the study used another organism, and not in the table's order.

Column: mp2015177a.nxml--Gene
Caption: ADAOO by ~12 years (β=11.74, 95% CI: 8.07–15.41, P=6.31 × 10−8, PFDR=2.48 × 10−3) (**Table 1a**)  Results of the association analysis for ADAOO in 71 patients with PSEN1 E280A Alzheimer's diseaseAPOEGeneGPR20TRIM22FCRL5AOAHPINLYPIFI16RC3H1cDFNA5
Genes (8): FCRL5, TRIM22, GSDME, PINLYP, AOAH, APOE, GPR20, IFI16

Column: mp2015177x1.docx-2-Gene
Caption: Click here for additional data file
Genes (19): ZNF646, SDK2, PLG, SCN10A, LCOR, PACS2, RSPH6A, XKR9, VILL, CDC42BPG, PDZD2, ZNF311, ATM, ADSS1, TEX35, ERMARD, FNDC7, INCENP, LMOD3

Column: mp2015177x1.docx-7-Gene
Caption: Click here for additional data file
Genes (9): GSDME, RC3H1, AOAH, FCRL5, PINLYP, APOE, GPR20, TRIM22, IFI16
